Paper: PMC7003365
Source: Rummagene, which extracts columns of genes from supplementary tables. Genes are given as human symbols even where the study used another organism, and not in the table's order.

Column: 13046_2020_1536_MOESM1_ESM.docx-1-
Caption: To examine PD-L**1**  Additional file 1: Table S1. Clinical characteristics of the participating patients. Table S2. Primer sequences designed for qRT-PCR detection. Figure S1. IC50 value determination of parental and drug-resistant cancer cells for cisplatin and doxorubicin treatment. Figure S2. Identification of the potential regulators involved in PD-L1 expression in drug-resistant A549/CDDP and MCF-7/ADR cells. Figure S3. DNA methylation of the PD-L1 promoter is barely changed in drug-resistant A549/CDDP and MCF-7/ADR cells. Figure S4. The effects of HDAC inhibitors on PD-L1 expression in drug-sensitive A549, MCF-7 and HepG2 cells. Figure S5. Identification of E3 ligases involved in c-Jun expression in drug-resistant A549/CDDP, MCF-7/ADR and HepG2/ADR cells
Genes (10): CD274, COP1, FBXW7, GAPDH, IRF1, ITCH, JUN, MAP3K1, RPS6KB1, SAG
